Paper: PMC2570411
Source: Rummagene, which extracts columns of genes from supplementary tables. Genes are given as human symbols even where the study used another organism, and not in the table's order.

Column: 3129.nxml--Gene_region
Caption: similar effect sizes in this study compared with those reported in other large studies (**Table 2**)  Summary of type 2 diabetes variants in 2,598 control subjects and 2,309 case subjects from the Dundee cohortTCF7L2KCNJ11CDKN2A/2BPPARGADAM30/NOTCH2IGF2BP2FTOCDKAL1SLC30A8TSPAN8/LGR5CDC123WFS1TCF2ADAMTS9HHEX-IDETHADAJAZF1
Genes (13): KCNJ11, TCF7L2, WFS1, FTO, CDC123, IGF2BP2, ADAMTS9, THADA, HNF1B, PPARG, JAZF1, SLC30A8, CDKAL1
